Paper: PMC9829484
Source: Rummagene, which extracts columns of genes from supplementary tables. Genes are given as human symbols even where the study used another organism, and not in the table's order.

Column: ajpcell.00140.2022.nxml--Transporter
Caption: transport glucose with differing affinity. SGLT3 is thought to act as a glucose sensor (**Table 1**)  Facilitative and sodium coupled glucose transportersGLUT1GLUT2GLUT3GLUT4GLUT5GLUT6GLUT7GLUT8GLUT9GLUT10GLUT11GLUT12GLUT13GLUT14SGLT1SGLT2SGLT3SGLT4
Genes (14): SLC2A1, SLC2A11, SLC2A12, SLC2A14, SLC2A2, SLC2A3, SLC2A4, SLC2A5, SLC2A6, SLC2A7, SLC5A1, SLC5A2, SLC5A4, SLC5A9
